Paper: PMC12877746
Gene lists read by software from the paper's tables and supplementary files (Rummagene). Names were converted to human gene symbols, whatever the organism studied; row order is not kept.

Column: capr-24-0528_supplementary_table_s1_suppst1.docx-0-Source_of_risk
Genes (10): BRCA1 BRCA2 BRIP1 EPCAM MLH1 MSH2 MSH6 PMS2 RAD51C RAD51D
